Gene lists read by software from the paper's tables and supplementary files (Rummagene). Names were converted to human gene symbols, whatever the organism studied; row order is not kept.

Genes (10): AREG, CTTN, MCL1, P4HA1, PAK4, PLAU, PLK1, PRKCA, PTK2B, TGM2
Column: 12967_2025_Article_7336.nxml-Table_3-Gene_symbol

Genes (21): AREG, CBX3, CTTN, DDIT4, HMGA1, INHBA, ITGA5, LAMC3, MCL1, MET, P4HA1, PAK4, PLAU, PLK1, PLOD2, PRKCA, PTK2B, SPOCK2, TFDP1, TGM2, THBS1
Column: 12967_2025_7336_MOESM2_ESM.pdf-0-VEGFA

Genes (135): ABHD4, AFAP1L1, AKT1, AKT2, ANGPTL4, BAX, BCAR1, BCL2, BCL2L11, BIRC3, BMF, BRAF, BRCA2, BSG, CALR, CASP2, CASP3, CASP8, CAV1, CCAR2, CD44, CD63, CDCP1, CDH1, CDH2, CDKN2A, CEACAM6, CEBPB, CLDN1, CLU, CSNK2A1, CSPG4, CTNND1, CTTN, CXCL12, DAP3, DAPK1, DAPK2, DLG1, E2F1, EDA2R, EEF1A1, EEF2K, EGFR, EIF2AK3, FER, FGF2, FN1, HGF, HK2, HMCN1, HMGA1, HOXA10, HTRA1, IGF1R, IKBKG, IKZF3, ITGA2, ITGA3, ITGA4, ITGA5, ITGA6, ITGA8, ITGAV, ITGB1, KDR, KL, KRAS, LGALS1, LRP1, LTB4R2, MAP3K7, MAPK1, MAPK3, MAVS, MCL1, MDM2, MET, MGAT5, MMP11, MMP13, MMP2, MTA1, MTOR, MYBBP1A, NOS2, NRP1, NTF3, NTRK2, OLFM3, PAK1, PAK4, PECAM1, PIK3CA, PIK3CG, PLK1, PRKCA, PRKD1, PTEN, PTHLH, PTK2, PTK2B, PTK6, PTPN11, PTRH2, RAD9A, RHOA, RHOC, RIPK1, ROCK1, S100A4, SCRIB, SH3GLB1, SIK1, SIRPA, SIRT3, SKP2, SLCO1B3, SMAD4, SNAI2, SRC, STAT3, STK11, TAGLN, TFDP1, TGFB1, THBS1, TIMP1, TP53, TPM1, TSC2, UCHL1, USP9X, XIAP, YWHAZ
Column: 12967_2025_7336_MOESM11_ESM.xlsx-Sheet1-Table_S1_The_summary_of_tumor_metastasis-related_genes

Genes (217): ABI3BP, ACTA2, ADAM12, ANPEP, APLP1, AREG, BASP1, BDNF, BGN, BMP1, CADM1, CALD1, CALU, CAP2, CAPG, CBX3, CD44, CD59, CDH11, CDH13, CDH2, CDH6, COL11A1, COL12A1, COL16A1, COL1A1, COL1A2, COL3A1, COL4A1, COL4A2, COL5A1, COL5A2, COL5A3, COL6A2, COL6A3, COL7A1, COL8A2, COMP, COPA, CRLF1, CTHRC1, CXCL1, CXCL12, CXCL6, DAB2, DCN, DDIT4, DKK1, DKK2, DOCK10, DPYSL3, DST, ECM1, ECM2, EDIL3, EFEMP2, ELN, EMP3, ENO2, EPHX3, FADD, FAP, FAS, FBLN1, FBLN2, FBLN5, FBN1, FBN2, FERMT2, FGF2, FLNA, FMOD, FN1, FOXC2, FRZB, FSTL1, FSTL3, FUCA1, FZD8, GADD45A, GADD45B, GAS1, GEM, GJA1, GLIPR1, GNA12, GPC1, GPX7, GREM1, HLF, HTRA1, ID2, IGFBP2, IGFBP3, IGFBP4, IL15, IL3, IL32, IL6, INHBA, ITGA2, ITGA5, ITGAV, ITGB1, ITGB3, ITGB5, JUN, LAMA1, LAMA2, LAMA3, LAMB3, LAMC1, LAMC2, LGALS1, LOX, LOXL1, LOXL2, LRP1, LRRC15, LUM, MAGEE1, MATN2, MATN3, MCM7, MEST, MFAP5, MGP, MMP1, MMP10, MMP14, MMP2, MMP3, MSX1, MXRA5, MYL9, MYLK, NID2, NNMT, NOTCH2, NT5E, NTM, OXTR, P4HA1, P4HA2, PCOLCE, PCOLCE2, PDGFRB, PDLIM4, PDPN, PFN2, PLAU, PLAUR, PLOD1, PLOD2, PLOD3, PMEPA1, PMP22, POSTN, PPIB, PPL, PRRX1, PRSS2, PTHLH, PTX3, PVR, QSOX1, RAB25, RGS4, RHOB, ROBO1, SAT1, SCG2, SDC1, SDC4, SERPINE1, SERPINE2, SERPINH1, SFRP1, SFRP4, SGCB, SGCD, SGCG, SLC6A8, SLIT2, SLIT3, SNAI2, SNTB1, SPARC, SPOCK1, SPP1, SRGN, TAGLN, TFPI2, TGFB1, TGFBI, TGFBR1, TGFBR3, TGM2, THBS1, THBS2, THY1, TIMP1, TIMP3, TNC, TNFAIP3, TNFRSF11B, TNFRSF12A, TPM1, TPM2, TPM4, VCAM1, VCAN, VEGFA, VEGFC, VIM, WIPF1, WNT5A
Column: 12967_2025_7336_MOESM11_ESM.xlsx-Sheet1-Unnamed_1

Genes (221): ACAN, ACHE, ADAM10, ADAM17, ADAM9, ADAMTS1, ADAMTS10, ADAMTS13, ADAMTS14, ADAMTS15, ADAMTS16, ADAMTS17, ADAMTS18, ADAMTS19, ADAMTS2, ADAMTS20, ADAMTS3, ADAMTS4, ADAMTS5, ADAMTS6, ADAMTS7, ADAMTS8, ADAMTS9, AGRN, AMELX, AMTN, ANG, BCAN, BGN, CCDC80, CD151, CD44, CERT1, COL12A1, COL13A1, COL14A1, COL15A1, COL17A1, COL18A1, COL28A1, COL2A1, COL4A1, COL4A2, COL4A3, COL4A4, COL4A5, COL4A6, COL5A1, COL6A1, COL6A2, COL6A3, COL7A1, COL8A1, COL8A2, COL9A1, COL9A2, COL9A3, COLQ, CSPG4, CST3, CTSA, CTSB, CTSD, DAG1, DCC, DCN, DDR1, DDR2, ECM1, EFEMP1, EFEMP2, EGFL6, EGFLAM, EVA1A, EVA1B, EVA1C, FBLN1, FBLN2, FBLN5, FBN1, FBN2, FBN3, FGF9, FMOD, FN1, FRAS1, FREM1, FREM2, FREM3, GPC1, GPC2, GPC3, GPC4, GPC5, GPC6, HAPLN1, HMCN1, HMCN2, HSPG2, ISLR, ITGA1, ITGA10, ITGA2, ITGA2B, ITGA3, ITGA4, ITGA5, ITGA6, ITGA7, ITGA8, ITGA9, ITGAM, ITGAV, ITGAX, ITGB1, ITGB2, ITGB3, ITGB4, ITGB5, ITGB6, ITGB7, ITGB8, LAD1, LAMA1, LAMA2, LAMA3, LAMA4, LAMA5, LAMB1, LAMB2, LAMB3, LAMB4, LAMC1, LAMC2, LAMC3, LOXL1, LOXL2, LOXL4, LUM, MATN1, MATN2, MATN4, MEGF9, MEP1A, MEP1B, MMP1, MMP14, MMP17, MMP2, MMP21, MMP26, MMP7, MMRN2, MPZL2, MUSK, NELL1, NELL2, NID1, NID2, NPNT, NTN1, NTN4, OGN, OPTC, P3H1, P3H2, PAPLN, PODN, POSTN, PTN, PTPRF, PXDN, PXDNL, RECK, ROBO1, ROBO2, ROBO3, ROBO4, RPSA, SDC1, SDC4, SEMA3B, SERPINF1, SLIT1, SLIT2, SLIT3, SMC3, SMOC1, SMOC2, SPARC, SPARCL1, SPOCK1, SPOCK2, SPOCK3, SPON1, SPON2, TENM1, TENM2, TENM3, TENM4, TGFB2, TGFBI, THBS1, THBS2, THBS4, TIMP1, TIMP2, TIMP3, TINAG, TINAGL1, TLL1, TNC, UNC5A, UNC5B, UNC5C, UNC5D, USH2A, VCAN, VTN, VWA1, VWA2
Column: 12967_2025_7336_MOESM11_ESM.xlsx-Sheet1-Unnamed_2

Genes (491): ABHD4, ABI3BP, ACAN, ACHE, ACTA2, ADAM10, ADAM12, ADAM17, ADAM9, ADAMTS1, ADAMTS10, ADAMTS13, ADAMTS14, ADAMTS15, ADAMTS16, ADAMTS17, ADAMTS18, ADAMTS19, ADAMTS2, ADAMTS20, ADAMTS3, ADAMTS4, ADAMTS5, ADAMTS6, ADAMTS7, ADAMTS8, ADAMTS9, AFAP1L1, AGRN, AKT1, AKT2, AMELX, AMTN, ANG, ANGPTL4, ANPEP, APLP1, AREG, BASP1, BAX, BCAN, BCAR1, BCL2, BCL2L11, BDNF, BGN, BIRC3, BMF, BMP1, BRAF, BRCA2, BSG, CADM1, CALD1, CALR, CALU, CAP2, CAPG, CASP2, CASP3, CASP8, CAV1, CBX3, CCAR2, CCDC80, CD151, CD44, CD59, CD63, CDCP1, CDH1, CDH11, CDH13, CDH2, CDH6, CDKN2A, CEACAM6, CEBPB, CERT1, CLDN1, CLU, COL11A1, COL12A1, COL13A1, COL14A1, COL15A1, COL16A1, COL17A1, COL18A1, COL1A1, COL1A2, COL28A1, COL2A1, COL3A1, COL4A1, COL4A2, COL4A3, COL4A4, COL4A5, COL4A6, COL5A1, COL5A2, COL5A3, COL6A1, COL6A2, COL6A3, COL7A1, COL8A1, COL8A2, COL9A1, COL9A2, COL9A3, COLQ, COMP, COPA, CRLF1, CSNK2A1, CSPG4, CST3, CTHRC1, CTNND1, CTSA, CTSB, CTSD, CTTN, CXCL1, CXCL12, CXCL6, DAB2, DAG1, DAP3, DAPK1, DAPK2, DCC, DCN, DDIT4, DDR1, DDR2, DKK1, DKK2, DLG1, DOCK10, DPYSL3, DST, E2F1, ECM1, ECM2, EDA2R, EDIL3, EEF1A1, EEF2K, EFEMP1, EFEMP2, EGFL6, EGFLAM, EGFR, EIF2AK3, ELN, EMP3, ENO2, EPHX3, EVA1A, EVA1B, EVA1C, FADD, FAP, FAS, FBLN1, FBLN2, FBLN5, FBN1, FBN2, FBN3, FER, FERMT2, FGF2, FGF9, FLNA, FMOD, FN1, FOXC2, FRAS1, FREM1, FREM2, FREM3, FRZB, FSTL1, FSTL3, FUCA1, FZD8, GADD45A, GADD45B, GAS1, GEM, GJA1, GLIPR1, GNA12, GPC1, GPC2, GPC3, GPC4, GPC5, GPC6, GPX7, GREM1, HAPLN1, HGF, HK2, HLF, HMCN1, HMCN2, HMGA1, HOXA10, HSPG2, HTRA1, ID2, IGF1R, IGFBP2, IGFBP3, IGFBP4, IKBKG, IKZF3, IL15, IL3, IL32, IL6, INHBA, ISLR, ITGA1, ITGA10, ITGA2, ITGA2B, ITGA3, ITGA4, ITGA5, ITGA6, ITGA7, ITGA8, ITGA9, ITGAM, ITGAV, ITGAX, ITGB1, ITGB2, ITGB3, ITGB4, ITGB5, ITGB6, ITGB7, ITGB8, JUN, KDR, KL, KRAS, LAD1, LAMA1, LAMA2, LAMA3, LAMA4, LAMA5, LAMB1, LAMB2, LAMB3, LAMB4, LAMC1, LAMC2, LAMC3, LGALS1, LOX, LOXL1, LOXL2, LOXL4, LRP1, LRRC15, LTB4R2, LUM, MAGEE1, MAP3K7, MAPK1, MAPK3, MATN1, MATN2, MATN3, MATN4, MAVS, MCL1, MCM7, MDM2, MEGF9, MEP1A, MEP1B, MEST, MET, MFAP5, MGAT5, MGP, MMP1, MMP10, MMP11, MMP13, MMP14, MMP17, MMP2, MMP21, MMP26, MMP3, MMP7, MMRN2, MPZL2, MSX1, MTA1, MTOR, MUSK, MXRA5, MYBBP1A, MYL9, MYLK, NELL1, NELL2, NID1, NID2, NNMT, NOS2, NOTCH2, NPNT, NRP1, NT5E, NTF3, NTM, NTN1, NTN4, NTRK2, OGN, OLFM3, OPTC, OXTR, P3H1, P3H2, P4HA1, P4HA2, PAK1, PAK4, PAPLN, PCOLCE, PCOLCE2, PDGFRB, PDLIM4, PDPN, PECAM1, PFN2, PIK3CA, PIK3CG, PLAU, PLAUR, PLK1, PLOD1, PLOD2, PLOD3, PMEPA1, PMP22, PODN, POSTN, PPIB, PPL, PRKCA, PRKD1, PRRX1, PRSS2, PTEN, PTHLH, PTK2, PTK2B, PTK6, PTN, PTPN11, PTPRF, PTRH2, PTX3, PVR, PXDN, PXDNL, QSOX1, RAB25, RAD9A, RECK, RGS4, RHOA, RHOB, RHOC, RIPK1, ROBO1, ROBO2, ROBO3, ROBO4, ROCK1, RPSA, S100A4, SAT1, SCG2, SCRIB, SDC1, SDC4, SEMA3B, SERPINE1, SERPINE2, SERPINF1, SERPINH1, SFRP1, SFRP4, SGCB, SGCD, SGCG, SH3GLB1, SIK1, SIRPA, SIRT3, SKP2, SLC6A8, SLCO1B3, SLIT1, SLIT2, SLIT3, SMAD4, SMC3, SMOC1, SMOC2, SNAI2, SNTB1, SPARC, SPARCL1, SPOCK1, SPOCK2, SPOCK3, SPON1, SPON2, SPP1, SRC, SRGN, STAT3, STK11, TAGLN, TENM1, TENM2, TENM3, TENM4, TFDP1, TFPI2, TGFB1, TGFB2, TGFBI, TGFBR1, TGFBR3, TGM2, THBS1, THBS2, THBS4, THY1, TIMP1, TIMP2, TIMP3, TINAG, TINAGL1, TLL1, TNC, TNFAIP3, TNFRSF11B, TNFRSF12A, TP53, TPM1, TPM2, TPM4, TSC2, UCHL1, UNC5A, UNC5B, UNC5C, UNC5D, USH2A, USP9X, VCAM1, VCAN, VEGFA, VEGFC, VIM, VTN, VWA1, VWA2, WIPF1, WNT5A, XIAP, YWHAZ
Column: 12967_2025_7336_MOESM11_ESM.xlsx-Sheet1-Unnamed_3

Genes (13): AREG, CTTN, DDIT4, LAMC3, MCL1, P4HA1, PAK4, PLAU, PLK1, PRKCA, PTK2B, SPOCK2, TGM2
Column: 12967_2025_7336_MOESM12_ESM.xlsx-Sheet1-Table_S2_Results_of_differential_expression_analysis_of_signature_genes; 12967_2025_7336_MOESM14_ESM.xlsx-Sheet_1-Table_S4_Human_Protein_Atlas_HPA_image_corresponding_URLs

Paper: PMC12645686
